Paper: PMC12427250
Gene lists read by software from the paper's tables and supplementary files (Rummagene). Names were converted to human gene symbols, whatever the organism studied; row order is not kept.

Column: fphar-16-1572534.nxml-TABLE_2-Gene_Name
Genes (5): SOCS1, STAT1, B2M, STAT3, IRF1
